Gene lists read by software from the paper's tables and supplementary files (Rummagene). Names were converted to human gene symbols, whatever the organism studied; row order is not kept.

Genes (1132): ABCF2, ABCG4, ABCG8, ACAP3, ACAT2, ACHE, ACLY, ACSF3, ACTB, ACTN2, ACVR1C, ADAM22, ADAMTS16, ADAMTS3, ADAMTSL1, ADCY2, ADCY8, ADCYAP1R1, ADGRL3, AFDN, AFF1, AFF2, AFG2B, AGAP1, AGRN, AHR, AJAP1, AK4, AKAIN1, AKAP17A, AKAP7, AKNAD1, AKT2, AKT3, ALDH1A2, ALDOC, AMBRA1, AMOT, ANKIB1, ANKRD30B, ANKRD36C, ANO3, ANXA6, AP1G2, AP4M1, APBA3, APC, AQP4, ARAP1, ARFGEF3, ARHGAP11A, ARHGAP12, ARHGAP21, ARHGAP24, ARHGAP6, ARHGDIB, ARHGEF1, ARHGEF10L, ARHGEF4, ARHGEF6, ARID5B, ARL16, ARL6IP4, ARMC3, ARMC5, ARPC5L, ARPP21, ARRDC1, ART3, ASF1A, ASIC2, ASPM, ASS1, ASTN2, ATAD1, ATAD2, ATG7, ATOSA, ATP10B, ATP10D, ATP6V1G2, ATXN2L, AURKA, AURKB, AUTS2, AZIN2, B3GALT1, B3GALT5, B4GALNT3, BAIAP3, BANP, BBOX1, BCL2L11, BEND5, BICDL1, BIRC5, BLM, BLTP2, BMF, BMP2, BORCS5, BPTF, BRCA1, BRINP3, BTF3L4, C11orf87, C11orf97, C12orf43, C14orf132, C1QL3, C1orf115, C2CD5, C2orf15, C4A, C6orf52, CA10, CABLES2, CACNA1C, CACNA1G, CACNA1I, CACNA2D1, CACNA2D2, CACNA2D3, CALCRL, CALY, CAMK1, CAMK2B, CAMK2N2, CARD10, CARD16, CARMIL3, CATSPERG, CBLN2, CBLN4, CBS, CBX3, CCDC122, CCDC137, CCDC138, CCDC144A, CCDC191, CCDC28A, CCDC28B, CCDC74A, CCDC78, CCDC82, CCDC85A, CCDC93, CCER2, CCK, CCKBR, CCNA1, CCNA2, CCNB1, CCS, CCT6A, CD247, CDCA3, CDCA5, CDCA7L, CDH10, CDH23, CDH8, CDHR3, CDK19, CDK5R2, CDK6, CDKN2C, CDYL2, CEBPB, CECR2, CELF6, CEND1, CENPC, CEP126, CEP85L, CEP95, CERK, CERS6, CFAP157, CFAP221, CFAP52, CFAP74, CFAP99, CHD5, CHMP1B, CHRD, CHRM3, CHRNA2, CHST8, CHSY3, CIAO2A, CIITA, CIMAP3, CIT, CLASP1, CLSPN, CLU, CLVS1, CNGB1, CNKSR3, CNR1, CNTN1, CNTN3, CNTN4, CNTNAP2, CNTNAP5, COBL, COL11A1, COL25A1, COL9A3, COMMD2, COQ2, CORO1C, CORO2A, CPNE6, CPNE9, CPT1A, CRH, CRHR1, CSDC2, CSMD1, CSMD3, CSTF2T, CTC1, CTNNBL1, CTSV, CTTNBP2, CUEDC2, CUL7, CUTA, CUX2, CX3CL1, CXXC4, CYP26B1, CYP27A1, CYREN, CYTH1, DAAM1, DAP, DAPK2, DAW1, DBN1, DDX21, DENND5B, DEXI, DGKA, DGKE, DGKG, DHRS3, DHRSX, DHX36, DIPK1B, DIRAS3, DIS3L, DISC1, DLC1, DLG2, DLGAP2, DLGAP5, DNAAF1, DNAH10, DNAH11, DNAH14, DNAH9, DNAJC12, DNAJC4, DNM2, DNMT1, DOCK10, DOCK9, DOK6, DPF2, DPF3, DPP10, DPYSL4, DRD1, DRG2, DRP2, DSTN, DUSP10, DUT, DYNC2I1, DYNLRB1, DYNLT5, DZIP1, E2F1, EAF2, ECE2, ECEL1, ECHDC2, ECT2, EEF2KMT, EFHC1, EFNA5, EGR3, EHBP1L1, EIF1B, EIF4E3, ELAPOR2, ELFN1, ELL2, ELMO1, EML6, ENTPD4, ENTREP2, EPB41L2, EPB41L4A, EPB41L4B, EPC1, EPC2, EPHA3, EPHA4, EPHA8, EPHB1, ERCC2, ERICH1, ERICH3, ERO1B, ESRRG, ESS2, ESYT2, ETV1, ETV5, ETV6, EXOC7, EYA4, EZH2, F11R, FADS3, FAHD1, FAIM2, FAM111A, FAM135B, FAM13A, FAM161B, FAM227A, FAM3A, FAM43A, FAM53B, FAM78B, FANCI, FANK1, FBXO27, FBXO28, FBXO32, FBXO46, FDFT1, FEN1, FGD3, FGF12, FGF14, FGF5, FHAD1, FIGN, FIMP1, FLRT3, FLYWCH2, FOSL2, FOXJ1, FOXM1, FOXP2, FOXP4, FRAT1, FRMD5, FRMPD4, FRY, FRYL, FSIP1, FSIP2, FSTL5, FTSJ1, GAB1, GABBR1, GABRA2, GABRA3, GABRA4, GABRA5, GABRB1, GABRB2, GABRB3, GABRE, GABRG3, GADD45G, GADL1, GALNS, GALNT12, GALNT13, GALNT2, GALNT7, GARNL3, GCNA, GGA1, GLB1L2, GLIS3, GLT8D2, GMNN, GNAO1, GNAZ, GNG12, GNG4, GNPAT, GNPDA1, GOLT1A, GPR137C, GPR158, GPR162, GPR176, GPRIN2, GPSM2, GRAMD1B, GREM2, GRHL1, GRHL3, GRIA1, GRIA3, GRIA4, GRIN2A, GRM1, GRM5, GRM7, GSG1L, GTF2F2, GTF2H1, GUCY1A1, GUCY1B1, H2AX, HACD3, HAPLN1, HAS3, HAUS8, HDX, HEPACAM, HEPN1, HERC3, HERC5, HES5, HEY1, HIF1A, HIVEP2, HKDC1, HMBS, HMG20B, HMGB2, HMGCS1, HMGXB3, HMOX2, HS3ST1, HSD17B11, HSPA2, HSPB8, HTR1A, HTR2A, HTR2C, HTR6, HUWE1, IDH1, IDI1, IFIT3, IFT43, IGFBP6, IGSF1, IL13RA2, IL1RAPL2, IMMP2L, INCENP, IRAK3, IRF2BP1, IRS2, ISYNA1, ITGA3, ITGB3, ITGB8, ITGBL1, ITM2A, ITPR2, ITPRIP, JADE1, JAK1, JMJD1C, KALRN, KAZN, KBTBD12, KCNAB1, KCNC2, KCNC4, KCNF1, KCNG1, KCNIP1, KCNK1, KCNK9, KCNMA1, KCNN2, KCNN3, KCNQ5, KCNV1, KCTD16, KCTD9, KDM3A, KIAA0319, KIAA1755, KIDINS220, KIF15, KIF17, KIF22, KIRREL1, KLF12, KLF5, KLF9, KLHL17, KLHL29, KLHL4, KLHL5, KRT31, KSR2, L3MBTL4, LAMA5, LARP1B, LCORL, LGALS8, LHFPL6, LHX6, LIMD1, LITAF, LMO3, LMO4, LMO7, LRFN5, LRIG1, LRP1B, LRRC4C, LRRC75B, LRRC9, LRRIQ1, LRRIQ3, LRRN3, LRRTM1, LSAMP, LSS, LYG1, MACROD2, MAF, MAN2A1, MAP2K5, MAP3K21, MAP3K5, MAP4, MAP7, MAPK10, MARCHF1, MARCHF7, MARCO, MARK1, MARK4, MASP1, MASP2, MAST4, MATCAP2, MB21D2, MBD5, MBNL1, MCM3AP, MED12L, MEGF6, MEIS1, MEIS2, MEPE, MESP1, METAP1, METRN, MGARP, MGAT5, MIA3, MICAL2, MICOS10, MICU1, MIER2, MINDY3, MKI67, MLF1, MLLT3, MME, MNT, MORN5, MPPED1, MPRIP, MPZL1, MRAP2, MROH6, MROH8, MRPS31, MSMO1, MSRA, MSTN, MTARC2, MTCH2, MTCL1, MTRFR, MUC1, MXD3, MYBL1, MYLIP, MYO16, MYO5B, MYRIP, MYT1, N4BP2L1, NAA15, NAA30, NAALAD2, NANOS3, NAPEPLD, NAPRT, NAPSA, NAV3, NBEAL1, NCOA1, NCOR2, NDP, NDRG3, NDST3, NDUFA10, NDUFA9, NEBL, NECAB1, NECAB2, NEGR1, NEK10, NEK11, NEMP2, NETO1, NEURL1, NEURL4, NEUROD6, NFE2L2, NFIX, NFYA, NHLH2, NHSL1, NKAIN2, NLGN1, NLGN4X, NMD3, NMU, NOMO1, NOS1AP, NOVA1, NPAS3, NPIPA7, NPM2, NPNT, NPR3, NPY1R, NPY2R, NR2F2, NR4A3, NRCAM, NRG1, NRIP3, NRM, NRXN1, NSD3, NSDHL, NTNG2, NTRK2, NTRK3, NUB1, NUDT19, NUDT22, NUMA1, NUP93, NUSAP1, NXF1, OLFM3, OPCML, OSBPL10, OSBPL1A, OSTC, OSTN, OTOF, OXLD1, OXR1, PABPC1L2B, PACRG, PACS2, PAK4, PAM, PANK1, PAPPA2, PAXBP1, PCCA, PCDH10, PCDH11X, PCDH11Y, PCDH17, PCDH8, PCDH9, PCDHGB2, PCED1A, PCSK2, PDE1A, PDE2A, PDE3A, PDE8B, PDIA5, PDK2, PDS5A, PDZD8, PDZRN4, PEG3, PENK, PET100, PGBD5, PHAF1, PHF14, PHF20L1, PHF24, PHYHIP, PID1, PIGBOS1, PIGF, PIK3CB, PIK3R1, PIM2, PIMREG, PIN4, PITPNC1, PJA2, PKD2, PKNOX2, PLA2G4C, PLCB4, PLCE1, PLCH2, PLCXD3, PLD1, PLEKHA7, PLEKHG1, PLK1, PLK2, PLPP7, PLPPR4, PLPPR5, PLXDC2, PLXNA1, PLXNA4, PLXNB1, PNKD, PNPLA4, POLA1, POLL, POLQ, POM121, POMGNT1, POPDC3, POU2F2, POU3F1, POU3F2, PPAT, PPEF1, PPFIA4, PPFIBP1, PPP1R14C, PPP4R4, PRAP1, PRB2, PRC1, PRIM1, PRKAB2, PRKAR1B, PRKCE, PRMT8, PRPF31, PRPF40A, PRPS2, PRSS12, PRTG, PSD2, PSMG4, PSTPIP2, PTCHD1, PTCHD4, PTDSS1, PTGDR2, PTGDS, PTGR2, PTH2R, PTK2B, PTK6, PTMS, PTPN2, PTPN5, PVRIG, PWWP3A, PYCR2, R3HDM1, RAB24, RAB27B, RAB39A, RABL2A, RACGAP1, RAP1B, RAP2B, RARS2, RASA4B, RASGRF1, RASGRP1, RASSF4, RAVER2, RBFOX3, RBM15, RBM24, RBM39, RBM5, RBM6, RBM7, RC3H1, RCAN1, RCAN3, REPS2, RER1, REXO1, RFC4, RFTN2, RGS1, RGS4, RGS8, RHCG, RHOBTB1, RHOF, RHOQ, RHPN1, RIMBP2, RIMS2, RMI1, RNASEL, RNF103, RNF13, RNF138, RNF152, RNF182, RNF19A, RNF43, ROBO3, ROGDI, RORA, RPH3A, RPL30, RPP25, RPRM, RPSA, RRAS2, RRM1, RSPH1, RSPO3, RUNX1T1, RWDD3, RXFP1, RYR1, RYR2, SACK1D, SACS, SAMD5, SAPCD2, SASH1, SATB2, SBNO1, SC5D, SCD5, SCG2, SCN3A, SCPEP1, SCUBE3, SDC1, SEMA3C, SEMA4G, SEMA7A, SEPHS2, SEPTIN6, SERPINI1, SETD5, SETD7, SF3B1, SFXN3, SGCB, SGCE, SGK3, SH2D5, SH3BP2, SH3GL2, SH3GL3, SH3RF1, SH3YL1, SHPRH, SHROOM2, SHROOM4, SINHCAF, SIPA1L1, SIPA1L2, SIVA1, SKIC2, SKIDA1, SLC12A5, SLC18A2, SLC22A15, SLC25A11, SLC25A18, SLC25A29, SLC25A39, SLC25A45, SLC26A9, SLC30A3, SLC35G1, SLC38A10, SLC40A1, SLC47A2, SLC5A2, SLC6A13, SLC6A15, SLC6A17, SLC6A20, SLC6A7, SLC8A1, SLC9A2, SLCO4C1, SLF1, SLIT2, SLIT3, SLITRK3, SLITRK5, SLK, SLN, SMARCA2, SMARCD3, SMC4, SMIM11, SMN2, SNAI2, SNAI3, SNCAIP, SNCB, SNRNP35, SNX10, SNX21, SORBS2, SORCS1, SORCS3, SORL1, SOX1, SOX4, SOX5, SP9, SPAG5, SPAG6, SPAG9, SPATA2, SPDL1, SPECC1, SPIDR, SPINT2, SPOCK2, SPOCK3, SPPL2B, SQLE, SRP14, SRSF10, SRSF7, SRSF9, SSBP2, ST18, ST3GAL5, ST3GAL6, STAG3, STARD10, STIM2, STK17B, STMN1, STON1, STON1-GTF2A1L, STPG1, STT3B, STX18, STXBP6, STYX, SUMF2, SUN1, SUOX, SUSD1, SUSD4, SYBU, SYNCRIP, SYNDIG1, SYNE1, SYNPR, SYT15, SYT4, SYT7, TACC2, TACO1, TAF4B, TAFA5, TARBP1, TBC1D15, TBC1D17, TCERG1L, TCTN2, TDG, TDRKH, TEKT1, TENM3, TET2, TFAP4, TFDP2, TGFB2, TGFB3, THEMIS2, THRB, THSD4, TIAM1, TIGD3, TKT, TLE3, TM6SF1, TMC2, TMEFF2, TMEM131L, TMEM132D, TMEM158, TMEM164, TMEM200C, TMEM215, TMEM231, TMEM250, TMEM255A, TMEM64, TMEM74B, TMT1A, TNFSF12, TOE1, TOX3, TP53I11, TP53I13, TPD52, TPD52L2, TPGS2, TPM1, TPM2, TPPP, TPPP3, TPX2, TRAK1, TRAPPC9, TRDMT1, TRIM52, TRIM66, TRIM9, TRMT9B, TRPM3, TRPS1, TSC22D4, TSHZ3, TSPAN14, TSPAN2, TSTD1, TSTD2, TTLL5, TUNAR, TUSC1, TXNDC5, TYRP1, UBE2QL1, UBXN2B, UBXN6, UCHL1, UNC13A, UNC5C, UNC5D, USP14, USP28, USP6NL, UST, UTP3, VARS1, VGLL4, VWA3A, VXN, WASF1, WASF3, WDR53, WDR89, WHRN, WIF1, WIPI2, WNT16, WSCD2, XRCC2, XYLT1, YBX2, YPEL1, YPEL3, YPEL4, ZBTB20, ZBTB34, ZBTB49, ZBTB8B, ZC2HC1C, ZC3H4, ZCCHC10, ZCRB1, ZDHHC21, ZDHHC22, ZFP90, ZFPM2, ZFTRAF1, ZFYVE21, ZHX2, ZIC1, ZIM2, ZMPSTE24, ZNF23, ZNF26, ZNF300, ZNF394, ZNF439, ZNF449, ZNF558, ZNF608, ZNF704, ZNF804A, ZNF808, ZSCAN2, ZSWIM5
Column: NIHMS976894-supplement-Supp_tables.xlsx-S6-EnsemblGeneID
Caption: to 17 smoking-unexposed prenatal samples (Table 1, for further details see Results S1 and **Supplemental Table S1**)

Paper: PMC6438764 (part 2 of 2)
